Paper: PMC12042214
Gene lists read by software from the paper's tables and supplementary files (Rummagene). Names were converted to human gene symbols, whatever the organism studied; row order is not kept.

Column: CAM4-14-e70906-s001.xlsx-Table_S3-Table_S3_Differentially_expressed_mRNAs_between_normal_group_and_patients_with_CHOL
Genes (760): EGR3, VSTM4, TNFSF14, CAMK2A, S100A2, ABCC9, LEP, ABCA8, DCLK2, SLC6A2, EMCN, FEZ1, TRPV4, NTF4, RXFP2, VWF, SOCS3, MAMDC2, DES, DUSP26, KCNS2, EFNA3, BRINP2, C1QTNF2, FZD8, SMAD9, PCOLCE2, LIMS2, NGF, FNDC5, TECTA, ANKRD30A, KCNMB1, FAIM2, S100A8, BMPR1B, PDZRN3, LGI1, STARD8, SOCS2, NMU, TCF7L1, TAMALIN, PDE2A, CPED1, B3GALT2, MAMLD1, ANXA10, MMP19, CXCL12, ITM2A, PDE1B, AKAP19, GHR, NAMPT, SUSD5, VSX1, CRYAB, PLPP3, ESRP1, ALDH1A2, GFRA1, TPSG1, PRPH, MPL, PGM5, CHRM2, LILRB5, PI16, COL6A2, USP2, SGCG, CREB5, ARHGEF25, CDH5, PLN, C11orf96, LARGE2, KLF4, CHST3, GREM2, CAPG, MRC2, GABRG1, NTRK3, IHH, HSPA12B, DPYS, ADAMTS16, PPBP, ADORA2B, LIFR, ADAM33, IGF2, LRRC17, ID4, GAL, SLITRK3, ABCA13, RORB, MFAP4, HOMER1, PAPOLB, GFOD1, OSR1, EFS, CHRDL1, CD300E, ABCG5, ECSCR, RTL5, CCDC3, VEGFC, SPON1, MFAP5, CXCR2, CRISPLD2, VIP, PHLDB2, LMCD1, NPSR1, ABCA9, FBLN1, SELE, PALMD, SLIT3, ACTG2, C8A, RBP7, LPL, ITGA5, GFPT2, CREG2, OLFML1, SFRP1, GJA1, FAM110D, LAMA4, PTPRR, SNED1, VTN, CH25H, PDGFRL, CDH3, HBB, MMP16, ADCY2, SLC4A11, OVOL2, LMX1A, HMCN2, PPP1R14A, ASPA, HSPB2, HRC, GFRA2, ADAMTS1, TDRD10, LRRC2, EFHD1, LYVE1, SPTBN2, CD34, PRRG3, VEGFD, MAP1B, OMD, PIRT, DUSP1, KCNB1, PREX2, EPHA7, PDZRN4, CAB39L, TNS1, ADGRG4, JPH1, LRFN5, ELL2, PMP22, FBN1, CLDN18, PDK4, CCIN, CCL8, SEMA4A, TUB, DAAM2, PLIN1, TMEM35A, GLDC, PCDH19, ACKR1, PYGL, CTSK, FMN2, EGR4, SLC13A1, HOXB7, CDH13, VGLL3, SRSF12, TCEAL2, ADAMTS3, NID2, KIF19, IRAG1, ATOH8, HBA1, CNNM1, TMEM255A, RADIL, DOK5, SYT17, CYP26B1, PDE10A, DLC1, ENPEP, COL25A1, SLC52A3, METTL24, TIPARP, SFN, TPM2, ACTA2, IGFBP5, MACC1, KCNA1, DPY19L2, AR, CMYA5, POPDC3, MCAM, SCARA5, ANGPT1, LOXHD1, LIPN, NOCT, PLIN4, TNFAIP6, ARHGEF15, NR2F1, CD36, NRK, HOXA11, JPH2, GLS2, DDR2, KRT222, NTRK1, CADM3, PKHD1L1, KCNE1, KLF9, PCP4L1, CCDC80, S100P, CD93, NHSL2, SRMS, SGCA, DENND2A, GLP2R, ANXA8L1, CAV1, SNAI1, TNXB, ATP1A2, ZIM2, C4BPB, MOCS1, CTH, DOK6, FABP4, TCEAL7, MMP13, CACNB2, FXYD1, PRSS55, THBS1, ZCCHC24, OLFML3, PTGDS, AQP7, ZNF385D, THBD, APOLD1, STUM, CLU, TMEM265, SORCS2, WNT9A, RAB3C, IL17B, CACNA1G, SCN9A, MYH10, CMA1, FCGR3B, KCNE4, DNAJB5, PCOLCE, PLA2G2A, EMP1, TAGLN, MMRN1, NRN1, VIM, LHFPL6, CDO1, GPIHBP1, ELFN1, HS3ST2, MAP1A, NOTUM, SYNPO2, PDZK1IP1, FAM135B, CFAP65, GAS7, TNNI3, MAS1L, OVCH1, CELSR3, RHOV, ITGA8, SERPINE2, JAM2, SERPINB5, ADH1B, MMP11, HSPB6, HTR2A, ABCA6, BDKRB2, CIDEC, HRNR, TMTC1, GPC6, RASL12, UGT2B10, ANKS1B, TMPRSS4, DPYSL3, ARHGEF26, ITPRIP, SLC5A7, LDB3, ENPP6, TEX26, GSTM5, CSRNP1, FSTL1, GPX3, CREM, CNTFR, HSPB7, ANO2, GNG4, IL1R1, RASD1, HS3ST5, FERMT1, CTSE, C2CD4C, GALNT15, RNF122, OTUB2, CNTNAP3B, HOXA10, MYOC, GPC3, FST, MRC1, UAP1, SNTN, ATP6V1G2, VIT, RASAL1, DLGAP2, CYBRD1, ALAS2, SMOC2, COL4A5, AVPR1A, SULT1C4, RSPO3, SPINK1, CCL14, PTH1R, CPXM2, RBMS3, FLNC, RBPMS2, CFAP73, MYCT1, DUSP5, SCN2B, RCAN1, LILRA5, SCARA3, GJA5, NFATC1, TP73, SPOCK1, TMEM97, DACT3, UGT2B28, EPB41L3, PDE9A, PPP1R1A, TMOD1, SOX21, ADCYAP1R1, KCNN3, STON1, EYA4, GAS1, ADGRG3, KL, RYR3, PIM1, IQCJ-SCHIP1, CSF1, ADGRL4, FBXL7, SVEP1, MYLK, RELN, SYNE3, DCLK3, APCDD1L, ABCC2, CYP2C8, LRP2, TENM3, COL14A1, TIMP3, ADCY5, LCN6, ADAMTS4, GLI3, VSIG1, IGFBPL1, ZNF728, SPARCL1, MRGPRF, ADAMTS9, FGF7, FCN1, KCNN4, DOC2B, PODN, AKAP12, ANGPTL5, GPR26, CXCL17, WDR86, HMOX1, FAM124A, MEOX1, BHMT2, CTSG, KCNJ12, FRRS1L, SCRG1, SORBS1, AGTR1, PRIMA1, TUBB6, MSRB3, OGN, NTRK2, ANGPTL2, IGF1, ERG, MPDZ, CLDN11, CTSL, DPT, HEY2, CD209, LRP3, TMEM100, LAMA3, PLPP7, PLXNA4, PLA2G10, C3orf70, SHISAL1, SLC22A17, HDC, GSN, WNT2B, ZNF860, CDON, SYT16, ITGB6, DCN, CA3, PDE3A, INMT, EBF2, CXCR1, CBARP, CNRIP1, G6PC1, LIME1, ST6GALNAC5, DCLK1, LAMA2, PCSK2, LRRN4CL, HMGA2, SCN3B, SRPX, FIGN, EML1, TRPM6, XG, PURG, CCL2, CORO2B, KIRREL3, FERMT2, EGFLAM, RGMA, TRIM31, TREM1, MT1A, PDE1A, FILIP1, CACNB4, DHH, TBX6, EGR1, SNTG2, ADGRB3, ADCYAP1, F13A1, S1PR3, TEK, HTRA1, TIMP4, LMNTD2, CD300LG, TTLL7, ANKDD1A, NNAT, MYL9, SLC25A44, PTGER3, PADI1, PALM, DSCAML1, PLEK2, PDZD4, TRIM9, GALNT17, TLL1, RGS4, IRX5, HIC1, FCGBP, ADGRD1, NTN1, CKMT2, SRL, CFD, LMOD1, CD248, PRDM6, TP53INP2, GPM6A, WT1, NEGR1, NPY, FAM180B, ABCA12, SYNM, SLC10A6, BNC2, MAT1A, RSPO2, LRP1B, MGP, SPSB1, NR4A1, TBX20, CLMP, FBLN2, NLRP3, IGF2BP3, FAM20A, KLHL29, BLACAT1, REEP2, PAH, APOD, MYH11, POC1B-GALNT4, COL10A1, ARMH4, ACSL1, FGF5, CLEC3B, PCDHGA2, CPA6, NLRP12, FAM180A, COL21A1, NAV3, CYP1A1, BMX, FGFR1, RCAN2, RGCC, AXIN2, ADAMTS8, CLDN23, PDLIM3, FOXF1, MEDAG, CDKN1A, MAPK4, PYGO1, AOC3, CPAMD8, COLEC12, SLC2A3, RHBDL2, CORO6, FBLN5, RFX2, TAL1, CHST7, PHOSPHO1, EFEMP1, HPDL, POPDC1, COX7A1, SLC26A3, CILP, CAVIN1, CLCA2, PTX3, ANK2, FAT3, BMP6, BMP3, SLC6A15, MMP12, STARD9, NR4A3, GLT8D2, CASQ2, HBA2, ITIH5, EPB42, ASXL3, SYN3, PRKAR2B, MUSTN1, MPP2, NFIL3, ANGPTL1, HTR4, SLC2A4, MTMR7, CNTN1, GADD45B, VXN, FGF10, ROR2, KDM6B, FAM107A, PTPRS, ECM2, CPB2, SERTM1, HBG2, NFATC2, SCUBE1, GABRA4, COL6A1, ZNF331, FGF2, CTXND1, AKAP6, BCHE, APOBEC3A, ACKR3, CAPN8, HSPB8, FXYD6-FXYD2, TCF21, DMKN, RGS2, SDC2, SEMA3G, ABCA4, PLAC9, MOV10L1, KCNA5, PMCH, S100A9, TNS4, GC, HEPACAM, ELN, CAVIN2, VASN, ITGB3, CLEC1A, BMP5, STON1-GTF2A1L, CNN1, NLGN1, IP6K3, CPE, PLA2G5, FHL5, LINGO2, HOXD8, NOXO1, SLC7A14, PRELP, PEG3, HMGCLL1, IQSEC3, NSG2, ALDH3A1, UBE2QL1, ADAMTS5, DOK7, NPAS4, NR4A2, NAALAD2, TWIST2, NECAB1, SLC13A4, CACNA1H, DMD, FHL1, INSYN1, TGFBR3, IL1B, SMIM45, FOSB, WFDC1, MYOCD, RHOJ, TFPI2, LAMC2, GSTM2, MUC6, HPR, ARHGAP6, IL17RB, LRRN4

Column: CAM4-14-e70906-s001.xlsx-Table_S9-Unnamed_2
Genes (101): SOCS2, NTRK2, VSTM4, RCAN1, TRIM9, ELN, PODN, RGS4, B3GALT2, SCUBE1, WNT2B, RASD1, SLC5A7, CAB39L, LIPN, KCNB1, PLXNA4, RXFP2, JPH2, MYLK, SYNPO2, GHR, SPON1, HTR2A, PIRT, NNAT, TMOD1, SRSF12, TDRD10, VIT, FGF10, CACNB2, CYP1A1, SRL, PDE1B, NLGN1, TMTC1, ZNF331, PRRG3, CHST3, ADH1B, CDON, LMOD1, NHSL2, TUBB6, LINGO2, EMCN, GLP2R, GADD45B, TNFSF14, ECSCR, ELL2, CCDC80, NTRK3, CACNB4, TMEM255A, COL25A1, BMP5, TIMP3, MAP1B, SERTM1, FSTL1, MMP16, CAV1, LDB3, GSTM2, RAB3C, IGF1, FGFR1, CYP26B1, CSF1, ITPRIP, SCN2B, ADAM33, PRIMA1, GPR26, NPAS4, SOCS3, KCNA1, SMAD9, FAM180A, KLHL29, CLCA2, PIM1, DPT, IGFBPL1, AOC3, OMD, PREX2, GFPT2, ANKS1B, RNF122, DCLK1, FEZ1, MOCS1, TREM1, CRYAB, MMP19, FBLN1, RORB, PYGO1

Column: CAM4-14-e70906-s001.xlsx-Table_S9-Unnamed_9
Genes (141): PDE1B, SCN2B, SLC5A7, HTR2A, FAIM2, CRYAB, DCLK1, KLHL29, MMP16, NTRK3, SLC6A15, COL25A1, CTXND1, MYLK, BMP5, ATOH8, GADD45B, ANKS1B, LIPN, CASQ2, HOMER1, RBPMS2, VSTM4, GPR26, KCNA1, DLGAP2, CDON, FSTL1, RNF122, ADAMTS4, CCDC80, ECSCR, GAS7, PDE1A, PLXNA4, RXFP2, RORB, PCP4L1, ZNF331, CACNB2, OMD, FBLN1, LPL, TMEM255A, NPAS4, WNT2B, PODN, SERTM1, GFPT2, NNAT, SDC2, RTL5, HSPB6, TIMP3, SCUBE1, PLPP7, UBE2QL1, TUBB6, TRIM9, MPDZ, KCNB1, CAB39L, LIFR, TMTC1, DAAM2, LMOD1, CACNB4, TDRD10, VIT, NLGN1, STUM, JPH2, ATP1A2, SYNE3, CAV1, GSTM2, RGS4, CNTN1, CLCA2, SOCS2, TREM1, B3GALT2, SYNPO2, ZCCHC24, FAM180A, SRL, FGF2, FBXL7, SPON1, IGF1, ADAM33, LINGO2, PYGO1, FEZ1, GLP2R, EMCN, SRSF12, PIM1, RCAN1, PDE3A, LDB3, ELL2, GHR, PRIMA1, ELN, CSF1, SMAD9, PDK4, FGF10, NTRK2, NHSL2, CYP1A1, ADCY5, GLI3, AOC3, GABRA4, DPT, ADH1B, ITPRIP, RGMA, CHST3, MOCS1, TNFSF14, TMOD1, RAB3C, CYBRD1, CYP26B1, FILIP1, ITM2A, PRRG3, IGFBPL1, PRDM6, MAP1B, PIRT, CSRNP1, MYOCD, RASD1, PREX2, MMP19, SOCS3, FGFR1

Column: CAM4-14-e70906-s001.xlsx-Table_S10-Table_S10_Protein-Protein_Interaction_PPI_Network_and_Core_Proteins_Extraction_from_diff-mRNAs_of_CHOL
Genes (16): ADAMTS5, ADAMTS9, LAMA3, ITGB3, ADAMTS4, SPON1, NTRK1, DCN, THBS1, ADAMTS3, IGF1, CAV1, DMD, ITGA5, LAMC2, FGF2
